Paper: PMC9489741
Source: Rummagene, which extracts columns of genes from supplementary tables. Genes are given as human symbols even where the study used another organism, and not in the table's order.

Column: main.nxml--Responsible_gene
Caption: found to be a feature in many genetic disorders and syndromes as listed in **Table 3**  Genetic disorders of eruption failureFGD1AMELX, ENAMFGFR2IKBKGRAB23, MEGF8SH3BP2RUNX2trisomy 21HRASDSPPCOL17A1, ITGA6, ITGB4, LAMA3, LAMB3, LAMC2, ITGA3ANTXR1, TEM8APCGBA, PSAPSOS1, RESTPTCH2, PTCH1, SUFU－STAT3MSX1GNPTABATP7AARSBNF1COL1A1, COL1A2, etc.FGFR1TCIRG1, ClCN7, LRP5, etc.TP63SOST, LRP4PIK3R1IFIH1, DDX58trisomy 21, the 1p36 deletion or mutations in the ARX or CDKL5 (SPTAN1, PLCB1, ST3GAL3, GRIN2B, SIK1, GUF1, CNPY3, PHACTR1)deletion of 22q11.2, TBX1
Genes (17): DSPP, NF1, FGFR1, TP63, HRAS, APC, STAT3, GNPTAB, ARSB, FGD1, ATP7A, IKBKG, PIK3R1, RUNX2, FGFR2, SH3BP2, MSX1
